Paper: PMC3982124
Source: Rummagene, which extracts columns of genes from supplementary tables. Genes are given as human symbols even where the study used another organism, and not in the table's order.

Column: emss-56075.nxml--Gene
Caption: differentiation, with potential for RMS cell lines to be induced to form muscle myotubes30. **Table 1**  Histone demethylase (HDM) gene family members identified in gene expression profiling data as overexpressed in rhabdomyosarcomas (RMS) relative to skeletal muscle (see also supplementary tables)KDM5BJMJD1CaKDM3AKDM2BJARID2aKDM5AKDM4BJMJD6MINAKDM6APHF8
Genes (11): JARID2 JMJD1C JMJD6 KDM2B KDM3A KDM4B KDM5A KDM5B KDM6A PHF8 RIOX2
